Gene lists read by software from the paper's tables and supplementary files (Rummagene). Names were converted to human gene symbols, whatever the organism studied; row order is not kept.

Genes (62): TXNDC17, PPP1CA, GRHPR, SOD2, GAPDH, PPIB, HPRT1, AKR1C2, LCN2, MDH1, PIGR, TALDO1, HSP90AB1, RPS12, RAB1B, CST5, CST1, PSMB3, C6orf58, TPI1, RHOA, BLVRB, RAB10, CMPK1, BPIFA2, PFN1, RAB11A, CTSL, PSMB2, PRDX6, GSTP1, HINT1, HSPB1, PEBP1, FABP5, CRISP3, AKR1A1, RAB1A, RAB7A, LDHA, CST3, TAGLN2, YWHAZ, PGAM1, CST4, GSN, CRABP2, ANXA2, RAB14, NAGK, LYZ, IL18, PSMA6, B2M, AKR1B10, ZG16B, ANXA1, PTGR1, CST2, S100A9, PRDX1, CA6
Column: IJD2025-6655743.nxml-Table_3-Gene_namej

Paper: PMC12350019
